Paper: PMC4671683 (part 2 of 5)
Gene lists read by software from the paper's tables and supplementary files (Rummagene). Names were converted to human gene symbols, whatever the organism studied; row order is not kept.

Column: pone.0144409.s016.xlsx-TotalRNA_SRRM2vCtrl_DEGenes-Sym
Genes (1668): DNAJC10, CEP55, AFG2A, TMX3, NAPEPLD, CENPF, APOL1, DPY19L3, NEK7, PMM2, APOBEC3C, PDE8A, BIRC6, EEF1A2, ZNG1F, CLIP1, WDR45B, FBXO5, INSIG1, MTURN, IMPDH1, RASGRP4, FNBP4, GALNT7, NDUFAF8, TP63, NEUROG2, ANKIB1, PPIH, H3-4, CHID1, ZNF678, DOCK3, AIP, ACTMAP, ZBTB32, COQ8A, NDUFB4, LARP1B, CCNL2, CD7, LEO1, ASNS, RTCA, RUMY2, IRAK4, PLAGL2, ARHGAP11A, FAM162A, HSPBAP1, PRKCD, TMEM38A, FYRD1, SPDL1, NRN1, NIBAN2, TATDN3, U2AF1, PDE7B, DGKI, ZC3H12A, SLC2A14, HIPK3, ANGEL2, PTPDC1, BORA, XRN1, E2F1, GLUL, BAZ1A, FLT3LG, CRIM1, RTTN, KIF4A, REEP3, NFKBIA, OR2G3, PBXIP1, IFI6, MYOF, ARID5B, DPAGT1, DOP1A, LRFN1, WDR18, RAPGEF2, VAV1, LTN1, AP4E1, CD4, GTF2A1, CETN2, ANGPTL4, CXCL16, PHEX, MYSM1, CENPV, MINPP1, ORAI3, POFUT4, FGL2, SLC35F5, ATP2B4, EEIG1, MFSD2A, SCLT1, ASB2, EFNB1, SFPQ, QTMAN, RCN2, PPIF, DNAJA4, MAF, SIRT6, CDADC1, PSME1, HPCAL1, PCIF1, RABAC1, P2RY8, DPYSL4, ZSWIM5, C2orf72, IL6ST, SBF2, DUSP10, TACC1, DDIT4, BTBD2, ZNF395, STAT5A, UROD, MT1A, TUBE1, CFAP251, TBC1D31, ABTB2, ICOS, MFSD8, LMCD1, EPOP, CAPN1, COG3, TRAF1, VAT1, IL6R, EOGT, TMEM181, GPR3, ISG15, UBE4B, NMB, TKTL1, DPP8, CEACAM1, SMAD2, ANKRD33B, DCAF7, IL32, GNA15, SOAT1, DMAC1, FUCA2, MCOLN2, RBKS, NDRG2, PSD4, CDC16, ARHGAP31, SOS1, MKI67, CLEC2B, ITK, POGLUT1, PIM2, GAD1, PPME1, UBE2C, TUBA8, TMED3, CYBA, UQCR10, PLAU, SIK1, PRPF38B, ANAPC15, TNF, TPP1, NPB, OLIG1, TOB1, MED17, TCAF2, CYFIP1, NCOA5, HECTD4, IRAK2, BCL2L11, DUSP5, NAA16, MCM2, ZNF408, ZNF829, KIAA1143, MRPS24, DUSP8, DYNLT3, SLC25A26, C5orf34, DPCD, THBS1, LRATD2, FLVCR1, CLK3, ARHGEF19, MAP3K8, HSD11B1, PPP1R16B, LONP1, FIS1, GTF2I, INTS10, NHLRC2, CKB, EEA1, ALDH1L2, MAST4, TIMP4, AMACR, TERF2IP, HYAL3, SRSF7, SAXO6, CSF1, MTERF3, ITGAM, KLHL26, BOLA3, S1PR4, PCK2, CNIH4, CCDC177, TTLL3, ACACA, DTYMK, MOAP1, SPIN3, SEC14L2, HMBOX1, RAC3, CHD1, ATXN7L1, SIT1, ZGRF1, UCN, UBP1, LYSMD1, ARID5A, SFT2D1, CTH, USP13, PARP16, ABHD5, PPFIA4, SHC4, DNAJC21, KLHL35, NUMBL, INIP, RHOG, SRSF1, FUT8, AFDN, C18orf54, ADAM8, PPFIBP1, PLK3, RAD50, NKAPD1, RBM25, H2AC13, KEAP1, KIF5B, GPSM2, PIGL, APOBEC3G, TBC1D25, FHL1, DDAH2, CNEP1R1, HLA-DQB2, STRN3, SLC25A29, SEMA7A, CITED4, GTF2H5, GRAMD1B, EP400, MIER2, KDM6B, CPAP, RPP25L, POLR1A, GSTCD, LRRCC1, CDKN1A, ZMYM2, NR4A1, USP18, VEZT, CCNB1, TSC22D4, UMPS, ERF, ZNF85, SLC25A24, VWA5A, FANCI, ISG20, PAXBP1, MRPS2, TNFSF11, CPLANE1, ZDHHC9, IFFO2, CD52, SPRED3, PRC1, ZNF850, KIF15, GTF2F2, USP33, SLC25A13, ADM, HES3, ID3, NRBF2, PSAP, LARP4, NCR3, ZNF280C, ZNF532, SKAP1, LUC7L, DMTF1, TMEM237, USP46, DNAJB14, PARPBP, WFDC13, TSHZ2, XIRP1, NOSIP, SHF, SH2D2A, FBXW9, SLC7A11, COQ2, CLDN1, CTNNAL1, KATNBL1, H2BC21, TMEM50B, ZSCAN10, CDK13, IDH1, DNAJC4, LIMA1, IL10, ABCC4, AGAP9, TMEM165, BMAL2, PRR12, CERS4, AQP3, HOXB9, CHAF1A, DYNC1H1, SLC33A1, JUNB, APOBEC3H, IGSF9B, TRAPPC13, UBR4, SELL, DIO3, TRAF3IP2, TCP11L2, NUP107, RNFT1, MTOR, IFT74, FZD6, PDCD11, ICAM2, PALD1, NDUFAF4, AXL, NABP1, LAMTOR5, PIK3C2A, CASP8AP2, CEP350, SIRAL1, AGBL5, ARHGEF12, MOB2, POFUT3, VPS45, GYS1, UGGT1, GEN1, EIF4G3, WNT1, ACOT8, CIC, ERCC8, ACSL3, ZBTB4, VAMP1, NIPAL4, FAR1, PARP14, OXCT2, VWA8, ZNF253, RNF122, CEP83, SLC43A3, INO80, ZNF358, MED31, ARHGAP21, CYP1B1, PIM3, URAD, KCTD3, PABIR2, FLT1, NEK4, PRF1, GOLGA8A, INSIG2, SLC46A3, KIF23, CYTH4, PLEKHA5, HMMR, LBH, PIM1, QTGAL, DHRS13, PCYT2, ZC3HAV1L, SPAG4, TMEM179B, PLK1, ZFP36, STK36, CFLAR, NFKBIZ, PILRB, CDC14B, HDAC5, CISD3, EIF2B1, ENOSF1, MRAP2, EIF5A2, RPS5, TDRKH, BATF3, HEXIM1, DMXL1, RABL2B, ATG2B, CCDC150, UTP6, FFAR3, UBXN6, CDK5RAP2, TBP, ITGA5, LPP, UBL5, CKAP2L, TNIP2, GIMAP4, EVL, PHKA1, CHAC1, HIGD2A, RIPOR2, SLC2A3, SSB, FBXL7, MXD1, E2F5, HDHD5, ZBED5, ZNF777, MCTP2, ALDOC, ALKBH1, OTUD3, TRAF5, EMC6, MAPK13, H2AZ2, IL18BP, TNFAIP3, TMEM102, PYDC2, SASS6, MAFA, ZDHHC6, MYO19, PTP4A3, GALNT6, MLLT11, RELA, RGS16, KHK, ZNF638, SIAE, SERPINB9, GADD45GIP1, BDP1, PTPRF, CILK1, PCDHB5, RPRML, FAM43A, CD83, RBM45, SERPINE2, SGF29, MIER3, RPS21, HAPLN4, HMGB3, MCRIP2, TNRC6A, SCFD2, NTAQ1, TKFC, ATXN2, GABRD, DNHD1, MXI1, TNIP1, OASL, NSD1, KIF14, ERI2, DPM3, LYN, CDKN2D, MYC, DYNC2LI1, SERTAD3, ACAD9, RGPD3, CLASP2, TYW5, HECTD1, PPWD1, TIGD7, ENO2, UBALD2, ADAMTS14, AKAP9, RASGEF1B, FHOD1, WEE1, ETFB, ATP8B2, ZNF548, BMF, TTPAL, SH3GL1, NDRG1, C5orf22, BLVRB, MSX2, VMAC, PGAM4, GPR153, TRIB1, SLC12A2, CLSPN, PLEKHA2, P2RX5, SPATA2L, AAGAB, PNISR, C2CD5, GLIPR1, TROAP, MGA, COQ8B, ORC1, GABBR1, ZNF71, RAB20, LTB, DHX29, HLA-G, USP45, MCM5, FCMR, CRYBG2, UAP1L1, FOXO1, PDK1, SYNE2, PYROXD1, RDH10, IDE, HACL2, ANKRD44, MAN2B1, RCCD1, SBK1, CCND3, ZC3H12D, SEC11C, FBXO9, HSD17B4, CD300A, POLD4, GXYLT1, CEP78, HEXA, ETS2, RFC5, CHRNA5, TTK, ZNF14, ZNF512, ID2, UBTD2, SLC26A2, DBF4B, PEX5, ZNG1A, TGIF1, ITPKA, SYTL2, PPFIA1, PIP4P2, CSF2, FASTKD1, TCTN1, TMEM154, NIF3L1, ZNF625, TTC39B, BSPRY, CEP89, NDUFB7, TTC31, CKAP5, TSTD2, SREK1, ZBTB21, SELENOO, TICRR, QSER1, MKNK2, NCKAP1, DNAJC2, TARS1, BARX1, KLHL24, UNC50, OTUD6B, ZBTB17, BCL2, ZHX2, UPP1, CD72, MELK, CARD8, SLC2A1, DCP2, KPNA2, MIF, PDCD1, BRD8, TET2, NET1, HSD17B7, TMEM229A, ATP9A, DNAAF9, HSPH1, SOAT2, PUM3, SLFN13, KMT2A, CIP2A, DUSP6, CENPA, ENTPD4, SF3B5, UPK1A, KDM4B, MYCBP2, NCEH1, ATP6V0A2, MPI, IL2, AMPD2, EIF2AK2, KIF21A, CDK12, SHB, KIF20B, RPA2, DEPDC5, CDK1, GNL1, VPS13B, PLEKHH2, THEMIS, RASGEF1A, RASGRF2, POLR3G, CHMP6, HLA-C, MPLKIP, IL23A, ENOPH1, TMPRSS3, JUN, NDC80, PDE3B, RNF214, NKTR, BPNT2, FBXO43, VPS13D, ASIC1, HK2, HLF, POLR2E, IARS1, RPS6KA1, SMC6, THNSL1, DHDH, SLC25A16, TMEM200B, GPR132, TUT1, SURF1, OR2A4, SLFN12, CCDC71, PLAA, TRPM7, PSAT1, MCL1, KCNN1, PLK2, TP53INP2, RBM5, DEPDC1B, LTBP4, MRPL36, HERC1, SLC18B1, SLC11A2, TARBP1, KIF3B, GBA2, CXCR4, CSRNP1, RIMKLA, PLAAT4, HBP1, PMCH, IL17F, CCNB2, CDC20, CHKA, BCL2A1, RNF24, GDF15, DUSP4, PTPRK, IGFALS, CRTAM, XCL1, RNF114, CDCA8, FKBP8, PANX2, ITGB2, RAB3IP, PON2, EIF6, MPHOSPH8, TENT5C, SNTB1, ORC6, MAN1A1, ABCA5, SMCHD1, SLC25A12, PLSCR1, RASAL1, FOCAD, RGCC, SH2D3A, ACVR1C, LRRC32, JMJD6, FOXJ1, GZMA, BHLHE40, RBMS3, HDAC7, DAPP1, SLC22A1, CDKN3, CMC2, RHOH, IER2, GK5, DDX41, GALR2, NSMCE1, CBS, ATP11A, GCSAM, GOT1, N4BP3, ACSL1, RALGAPA1, STK38, ZC3H13, XCL2, RYR1, SFXN2, TTF2, HILPDA, POLQ, IL4, URB2, CHST7, SLC1A4, SMARCC2, GLMN, UBASH3B, MBOAT7, ZNF544, DOK5, BOLA1, NFKBID, RFXAP, CABLES1, PLEKHO2, EGLN1, MIMS1, TCEA2, LSP1, ROMO1, TMPRSS9, AGER, PPP1R15A, PDXP, CTLA4, FKBP1C, ATG4D, PFKFB3, PHLPP2, SCYL1, MSANTD2, TRANK1, PCGF2, LIMS1, IL1A, ZDHHC13, TRAK2, MGST2, E2F2, DIAPH3, S100Z, TC2N, KIF20A, BACH2, ANKRD52, NPTX1, PM20D2, MRPL23, PKP4, NPHP3, HAS3, HIBCH, ARL5B, SPRYD4, SDAD1, EXOC6, GNLY, H2BC15, IL22, ADAM9, MYO1B, ASPM, IL31, ATR, BRCA2, PCGF1, POC5, RCBTB1, BAZ1B, NT5DC3, RCOR3, ZBTB25, DDX42, KTN1, CEP295, ANAPC7, RNF213, TRAM2, NADSYN1, EFNA4, MCUR1, ZFP36L1, TNFSF9, TRAF4, ZNF792, NEMF, CD79B, PTGIS, REL, SUDS3, MATCAP1, CD82, ARL4C, BORCS7, ADPRS, PLSCR3, FAM222A, SMURF2, NICOL1, ZBTB43, ATL2, GBE1, IFT43, RTN4RL1, HMGCL, MRPS11, LSM7, IER5, IL21, PIGK, RILP, ARG2, SIRPG, NBPF9, NAGPA, NEDD9, RANBP2, AVP, NDST2, VPS37B, PPP2R5B, ZNF195, RAB11FIP2, PLB1, LRIG1, PFN3, FERRY3, FUBP3, NUF2, MATK, TNFRSF10D, DOK4, VASP, NIPA2, ZDHHC21, DCAKD, RHOU, PACS1, NEIL3, ABAT, TNFRSF8, CCDC14, WNT9A, ASXL2, BUB1, OTUD1, ZBTB40, CENPE, GADD45A, ARFIP2, TGIF2, RHOF, GPR171, DNAJC12, AMIGO2, NUDT13, CCL1, PER1, UBR3, GMCL1, CPOX, GRAP, PHGDH, SACM1L, TRIB2, FGFBP2, DLGAP5, TMA16, SLTM, TIMM23B, OSBPL10, BNIP3, SECISBP2, ARL13B, LAMP3, TMEM121, ARAP1, IDH2, TEAD4, CNTRL, ESPL1, TPR, CLCN5, GTSE1, ANKRD36C, TMEM273, ZSWIM4, ERCC6L2, RRP15, TK1, SFXN3, CCR4, RASSF2, SLC44A2, PNOC, AZIN1, ZZEF1, NEK3, DNAJB11, MLXIP, ATOSB, KLF9, GNG4, PLCG1, LRP8, HAVCR2, PBK, GAS2L3, MTO1, IL2RB, ZNF687, RBBP9, XRCC4, C11orf71, BTG2, MB21D2, MYB, PTGIR, CD99L2, NFKBIE, NAIP, XKR7, IFFO1, PIP5K1B, KIF24, PARP4, PHIP, VPS36, BIN2, IGFBP4, CYB5D1, TBC1D22A, ZNF780A, SRFBP1, DCBLD2, RASSF10, ZNF484, MED13, IL21R, VPS29, EIF5, UNG, DCAF13, SMC5, CSPP1, MRPL46, MERTK, DIXDC1, STS, METTL4, RGS14, PPM1N, ACP2, CLIC5, CEP95, RPGR, ZFP36L2, KIF18B, CCL20, CCDC88A, TCF25, PNRC1, CHML, CEP76, G2E3, AGAP6, ICE1, HSPA14, SHPRH, ESRRA, XRRA1, CCDC134, HLA-E, PKN1, TCF24, XPO5, FBXO32, GOLGA6L10, FOSL2, ECE1, IL27RA, SLC25A10, NINJ1, MARS2, STC2, WARS1, PLA2G4A, CD28, KIF1B, GLOD4, FAM8A1, NCBP3, PBRM1, AGAP4, IL4R, CARD11, TIA1, FNDC3A, TRADD, PAK1IP1, RUFY2, EFR3A, ATP1B1, GPHRB, DNAJC13, BRWD1, NEK2, CEP135, DCP1B, ABHD4, ZNF107, CENATAC, TNFSF8, ECSIT, NR4A2, SLC9A6, TAF1, KLHDC3, DCAF8, ZCCHC8, ASF1A, XPOT, ZNF35, ATPSCKMT, SSH2, SCPEP1, ANKZF1, REPS1, TMEM62, BCKDHA, TARDBP, OGFOD3, ATG4C, TRIP10, CYSLTR1, SPACDR, PTGER2, CENPN, NHLRC3, GPAM, ENDOD1, ZNF445, MAT2A, RNASEL, APOBEC3D, ACVR2A, FAM153A, IPMK, BCL2L1, PIGA, ETNK1, GSTM2, GPR108, ANLN, TGM5, DGKH, MDM4, IRF8, SLC30A1, ACTR1B, ICAM3, PER2, KIN, MYO9A, USE1, FANCM, EGLN3, EHD4, FANCB, PAN2, ACSS1, FAM229B, DLG1, PRR23A, RGPD4, IL9, TESK2, KLF10, FGF11, ECT2, AHI1, SLC39A14, GPRC5D, BPGM, AOAH, AP3M2, BLTP1, METTL13, B9D1, SSBP3, ZNF787, NPIPB7, PHPT1, CCDC15, RCN3, DDX10, LRRC8C, ANXA4, PTPN3, CAPRIN2, CD96, MED9, FZD9, MRTFB, KANSL2, PHF1, PRKAB2, SRCAP, BMPR1A, TRIP11, VPS13A, USP5, RXRA, PARP15, CD5, CCDC50, THAP2, UPRT, NR4A3, RPTOR, SMAD7, MYORG, RAB19, SYP, FNDC9, EXOG, PRKDC, GET4, ZNF552, DOK2, ANKRD37, RASA1, SYTL3, IL10RA, MAP2K1, SLC16A7, TRRAP, ULBP1, MAOA, CD6, SPRY1, SLCO4A1, DCAF17, FOXC2, TAF1L, CCDC138, RPS27L, SDHAF1, CAMKV, DUSP1, ATG5, ROCK2, SPTBN1, ZNF704, PIK3R5, YPEL5, PMS1, SLAMF1, PANK4, MRGPRF, ANKFY1, SKA3, FKTN, RIOX2, ATP2A2, PCNX4, THOC2, ODR4, SLC23A2, ATP8B4, HSD11B2, RAD51, MED11, CD27, HERC3, PANK3, SLC29A4, CRKL, SAMD9, H2BC12, FAM117B, PRKAA1, GEM, PTGER4, INPP5A, CDCA3, ZNHIT6, COPE, YJU2, NCAPD3, PCNT, BMP2K, PHTF1, S1PR3, NCAPG, SPINK2, SECTM1, ANKRD42, MDN1, FRYL, CLOCK, CA12, GCHFR, CHST12, TAOK1, NGLY1, ADORA2A, NCK2, LIG3, LGALS3, MFN1, BTG1, KIAA0753, IRF2BP2, SRSF8, ZSCAN9, NAPG, AURKAIP1, P4HA2, MSTO1, GOLGA4, NCKIPSD, AMPD3, TERF1, ST6GALNAC6, PIGY, IL13, FOXP1, TRMT13, MGAT1, NPIPB3, SLC16A6, CWC25, GADD45G, PLEKHA1, RIN3, JAM3, APOBEC3F, ZNF823, CCL28, BANP, FUS, PEX26, MTMR6, DENND1A, DEPDC1, TBCE, KNTC1, MINDY3, ARID3A, RUMY3, TREM1, DUSP2, PRR11, GPR160, NFKB1, NPIPB15, ZNHIT3, CCDC167, IGSF8, ADGRA3, CCDC77, BCL7C, ITM2A, KIFBP, SMOX, CCL5, PIK3AP1, MAFG, CTSB, NBN, SRRM2, UTP20, ATP5F1D, YKT6, ACADS, BEND5, ANKRD36B, SUCLG1, SPHK1, GRAPL, VPS13C, CD160, TRMT6, ZMPSTE24, GADD45B, KLF7, APOD, KLF13, KIF18A, NSMCE3, XAB2, ZC3H6, IL24, SRGAP2, FAM110C, TMEM138, POLR2B, DICER1, KCTD11, H1-3, CUTA, EHD2, TSEN15, MAL, CCDC18, MRPL50, ASMTL, GNG2, RPGRIP1L, ARL10, ARLN, RPRD1A, CHUK, STX6, TNFRSF11A, RASA3, IKBKB, ADGRG1, ABHD3, ABLIM1, SMIM14, CCDC88B, RHPN2, MRFAP1, PGAM2, ZNF383, WARS2, SLC16A3, SEMA4G, LSG1, MSI2, RRAGD, ERO1B, PIGV, TAGAP, PMPCA, RYBP, SACK1D, EBLN2, DCUN1D3, TOX, RPL37A, CDCA2, ACAP1, NFKB2, CD69, MT1G, FAS, RAB1B, UPF3A, MGAT5, WDR54, CCDC82, ATG101, RUMY4, INAFM1, ITGAV, CEP152, PDSS1, TLE3, KNL1, PRIMPOL, PET100, ICAM1, WASHC4, MAPK8, ARFGEF3, CHD9, GOLIM4, COL6A3, UBE2I, POLR3B, BCL6, GID4, ATAD2B, EFCAB14, USP34, FOXP3, GFUS, YPEL3, KDM5C, GPR155, E2F7, PTPN1, TNFSF14, DDIAS, MEF2D, GATM, CHSY1, CENPI, EGR2, ADRA2C, CUTC, MIDN, CHST11, ARHGEF39, CCDC184, SNTA1, NF1, SIRT1, PIGF, RAD17, SOCS3, BOD1L1, CDC42BPA, TSKU, ZNF324, TP53BP1, INSL3, WDTC1, KMT2C, GPR15, MLF2, LTV1, RNASET2, ELL, IFNLR1, PFKFB4, CCR7, PLAC8, SLC41A2, PRMT3, B3GNT4, DDX49, PITPNC1, ITGA11, ALOX5AP, STX2, CDC42EP3, BNIP3L, GPR183, MON2, SFT2D2, KCTD9, HDHD2, NADK2, KNSTRN, GINS1, PABPC1L, PKD2, B3GNT9, HACD2, GPR87, SYNE3, C1orf52, MANEA, SFR1, RSPH3, RAB8B, GABARAPL1, SOWAHA, DAPK1, CLDN3, NBPF8, MRPL1, ESCO2, TMPRSS6, SLC5A2, COMMD9, MPHOSPH9, DNAJC6, MBNL2, GNPDA1, UGDH, SLC33A2, DIO1, PABIR1, FZD3, AUH, CTHRC1, RTL6, RRAGC, KCNAB2, BRI3, WRN, BRD9, IL17A, MVP, CEP290, DNLZ, IL16, INSM1, ZBTB24, PIKFYVE, TRA2B, WDFY1, ENPP2, RNF113A, MYEF2, PTK2B, S100A6, TAF7, C11orf68, C9orf72, PLAUR, DHRS3, MIMS2, NTRK2, GINS2, MTMR12, LGALS8, TOE1, DGKE, PSPH, TAMALIN, LINGO3, MTAP, ZNF653, HPSE, DDX39A, INHBA, PCNX1, ARSG, ZFAND4, ARRDC2, RIGI

Column: pone.0144409.s016.xlsx-TotalRNA_SRRM2vCtrl_ASExons-Ensembl; pone.0144409.s016.xlsx-TotalRNA_SRRM2vCtrl_ASExons-symbol
Genes (16): MAST4, SMG1, DGLUCY, METTL26, MATR3, SMARCE1, STAMBP, CEP78, CCDC66, CEP250, PPP2R5C, MUC1, EXOC6, TM2D1, PSD3, FAM13A

Column: pone.0144409.s016.xlsx-TotalRNA_SYNCRIPvCtrl_DEGenes-Sym
Genes (284): TNFSF13B, TNIP3, GSDMB, CYLD, ZP3, STYX, SYNE2, PGGHG, RASGRP1, HUWE1, IL10, CTSL, YES1, HLA-DRA, PGAP1, ELL2, MARF1, HAVCR1, FGFBP2, KMT2A, CCL4, GBP5, KAT2B, PHTF2, CLTC, TEAD4, BRCA2, TSR2, CREBL2, DACT1, FMR1, FNDC3A, IL24, IL17RB, FBXO8, XRN1, ZMAT3, IVNS1ABP, VLDLR, RGS6, CTNNA1, TM7SF2, INSIG2, ARRDC3, ATP8A1, ITGAM, CXCL8, KDM7A, BLTP1, PLXNC1, CCND2, PBX3, OSTF1, UBL3, IKBKB, SREK1IP1, CISD2, PRNP, UTRN, QSER1, BTG3, MED13, ARL5A, WNK1, TMEM71, LNPEP, TP53INP1, KIF5B, ABI1, DOK5, REXO4, MBNL2, HPGD, GAS2L3, CD44, BLZF1, BNIP3, CXCR3, AGO4, GOLGA8A, MTMR9, SDCBP, PARP14, RFC5, PDK1, ZNF174, SFPQ, GBE1, TRAT1, MSI2, DYNLT3, EGR1, TMED5, RHEB, SEL1L3, SATB1, RNF213, PFKM, TWSG1, ELP5, MKI67, GNG4, POU2F1, FCHSD2, DGKH, INA, MXD1, XBP1, ATP12A, HOMER2, HNF1B, ZNF367, CDC50A, SSH2, RIPOR2, IRAK3, CTSS, CBFB, IPMK, SC5D, ATAD3B, LPA, ERN1, MYO1B, SLC38A2, ISOC1, NBPF9, TMEM140, ZNF93, APOBEC3B, MAP3K1, YPEL2, SCAMP1, APOL6, CCDC124, PTGER2, TAS2R30, MMD, CCL22, SLC33A2, HEXIM2, MAPK8, HACD2, SARAF, CCDC51, ZKSCAN1, IL21, PHGDH, SLC9A8, ATP1B2, SLFN13, OSBPL10, CXCL13, GIMAP4, MAT2B, CHD9, CLEC17A, DAZAP2, SLC16A7, NAPSA, NAB1, NAPEPLD, PDE1B, MYEF2, CNOT6L, HMGCR, PRSS23, NT5DC2, AGPAT5, PNRC1, RNF145, TMOD3, MAP3K8, CCL20, MYO3B, NPIPB3, TRMT1, ADAM9, SAMTOR, BBIP1, ANKRD36B, SCD, ANKRD36C, DYNC1H1, MAF, USP28, CDK19, MRPL49, MACF1, EFCAB14, SNX18, NCALD, H2BC3, HELLS, TAS2R43, PDK3, ATP9A, MAOA, MYBL1, CLIC5, ENPP2, ASNS, SMAD4, SLC2A3, ANKRD44, OTUB2, BTN3A3, IL23A, SYNCRIP, IQGAP3, PKIA, SYP, H2AZ1, IL17A, ATG101, CYP1B1, TJP2, BRWD1, DCP2, GOLGB1, TM6SF1, AUH, IGF1, TXK, TNFSF11, NKTR, CELF2, NCAPD2, DPP4, SLC7A11, PRG4, PODXL2, TTC39B, KCNA3, KCTD3, CYTIP, GBP1, SNX10, ALG13, LAMP2, HMBOX1, LMNA, ATAD3A, SCPEP1, COL6A3, STX16, MET, ATP7A, GALC, ALDH1L2, DCTN4, BRWD3, FBXO32, DNAAF9, C6orf163, NRP1, AK3, HBEGF, LYN, ITGAX, SSR1, XIRP1, MMADHC, HLA-DRB5, GBP4, CCDC86, TMEM154, GRPEL2, FANCD2, NOTCH2, ADD3, GAN, RAB31, CACNA1D, PTPRC, ZC3H12D, SERPINE2, NECTIN3, CLIC4, RHOB, ERMP1, DNHD1, IGFBP4, P2RX7

Column: pone.0144409.s016.xlsx-TotalRNA_SYNCRIPvCtrl_ASExons-Ensembl; pone.0144409.s016.xlsx-TotalRNA_SYNCRIPvCtrl_ASExons-symbol
Genes (6): P2RX7, ZNF695, IQCB1, ACAD11, UMPS, SLC35F4

Column: pone.0144409.s016.xlsx-TotalRNA_ILF2vCtrl_DEGenes-Sym
Genes (289): IL1R1, FBXO48, SLC60A2, BTG2, RPGR, SESN2, OSTF1, BMF, NLE1, GCN1, MXI1, PRKDC, POLR3B, PRG4, NCKAP1, PAXBP1, USP42, NOL8, TBX19, LRFN1, PCNX3, GTF2F2, MED10, VCL, TALDO1, SRFBP1, AGAP4, L3MBTL2, USF1, PHGDH, MRTO4, RRP12, NDRG1, DUSP12, CD68, CENPF, SNAPC5, MKNK2, ALOX5AP, CYTH4, DYNC1H1, GEN1, CSGALNACT1, SFPQ, AMER1, ASF1A, PAK1IP1, DDX31, UPRT, MEAK7, HECTD4, MCAT, PRKAR1A, NKG7, MTERF3, NCOA5, WNK1, SLC2A14, TECR, PDCD11, CSPP1, NCALD, DUSP5, PDCD2L, CD320, LRATD2, UTP14A, FKBP14, CAD, HSPA14, WDR3, TBCE, GRK3, RBKS, KMT2A, SMIM5, PPIL1, PPFIA4, ARL4C, GPR160, GTF2A2, ABRACL, MRPL39, EXOG, LSM2, TOE1, CTPS1, HERPUD1, NDUFV2, MYOF, TRDMT1, RASGRP4, PFAS, GPHRB, PMM1, MDN1, BRCA2, CTH, KIF24, CCNB1, CCDC134, PLAC8, QSER1, METTL2A, SLC9A8, LY96, BYSL, PCMTD1, EEF2KMT, SLC29A1, NTRK1, GRWD1, GLIPR1, MPV17L2, JTB, IL17A, FDXACB1, BLTP2, IL3, CCDC66, RIOK1, PMCH, SPDL1, DDX20, PIK3AP1, ANGPTL4, PPM1G, H2AC13, FAM8A1, CD38, GZMA, AHCYL2, WDR7, SLC25A19, RELL1, SLC25A52, HEATR1, DTYMK, POLR1A, NT5DC3, TIMM23B, CD69, GATM, MCOLN2, GCSAM, SENP3, MPZL3, FASN, STC2, CNOT8, BCL2, PUS7, WDR45B, SKAP1, MORC4, CD72, MAT2A, LAYN, PJA2, STX2, EIF2B5, YPEL3, AGAP6, POGLUT1, NKTR, FANCA, POP1, MAFA, ZNF142, HSPA13, PPP3R1, IRAG2, DDX10, STAP1, CCDC138, PTPRF, CAPRIN2, KLHL18, NAA50, SLC27A4, MAPK8, PARP12, AIMP2, DCAF1, PDSS1, LTV1, CCDC150, ABHD3, DYNLL1, UTP20, CLEC17A, CEP95, PHIP, ALKBH2, NTAQ1, TRAIP, DDX55, CRCP, ADGRG1, EVL, TTLL12, GNLY, PPAT, RPGRIP1L, TNPO2, C1orf52, RAB20, IPO4, PPP2R5B, AEN, POLR1B, UTP6, SYTL3, EXOSC6, ODR4, SECISBP2, SFXN4, UBXN8, SREK1, FUS, VWA5A, NOL6, BLOC1S6, INO80, PRPF8, MR1, RASD1, CRLS1, MARS2, WDR77, STX8, SORT1, IL1RN, GYS1, INSM1, P4HA2, NUP214, ANKRD17, USP31, MTOR, CETN2, CDK13, UBR4, SURF1, EPSTI1, SPRY1, SMIM24, URB2, DNAJC11, SIT1, TUBGCP5, RRP9, SYNE2, PFKFB4, MTAP, CHRNA5, SRRM2, ILF2, PRPF3, MRTFB, ZBTB40, CDC6, ALDH6A1, RAB3IP, TP53INP1, ZC3H13, CASP3, GEMIN4, TPP1, UBE2D1, AGAP9, IL9, MYBBP1A, STX18, CSF1, DNAJC2, U2AF1, TRMT10C, DGKH, RGS16, PPRC1, TMEM11, CHAC1, LAS1L, URB1, PBXIP1, LUC7L, MCRS1, FOXP3

Column: pone.0144409.s016.xlsx-TotalRNA_ILF2vCtrl_ASExons-Ensembl; pone.0144409.s016.xlsx-TotalRNA_ILF2vCtrl_ASExons-symbol
Genes (6): CNOT4, MARK1, ZNG1E, OLA1, ZNF678, ABCB8

Column: pone.0144409.s014.xlsx-U2AF2_InteractingProtein_MS-Protein
Caption: p-value < 0.05 to identify proteins with significant changes in U2AF2 association during activation (**S5 Table**)  List of proteins bound to U2AF2 as determined by mass spectrometry.(XLSX)  Click here for additional data file
Genes (232): ZYX, SNRPA1, DDX21, NUMA1, P4HB, EEF1D, SNRPD1, HSPA9, TALDO1, DHX15, KHSRP, YBX1, STAT1, FLOT2, SERBP1, DHX9, LCP1, SRSF10, PRPF19, PARK7, SRSF6, KHDRBS1, TRIM28, ANXA5, TKT, AK2, RUVBL1, CALM1, HSP90AA1, NPM1, MTHFD1, THRAP3, HNRNPA0, VIRMA, CFL1, GLUD1, LAP3, NONO, GMFG, ARPC1B, DDX17, CLTC, PRDX1, HNRNPL, EIF4A1, ATIC, DARS1, SAP18, LRRFIP1, GNAI2, UPF1, CDV3, HNRNPAB, PAICS, HNRNPA1, HNRNPR, FBL, IMPDH2, LGALS1, TRA2B, TUFM, VDAC1, PCBP1, HSP90B1, PRPF8, PNN, IFI16, CPSF6, ESYT1, ANP32A, CDC5L, PSMA4, PSME2, CALR, EZR, HINT1, MATR3, LSP1, SRSF3, MVP, RAC2, HNRNPK, H2AJ, HSPD1, CAP1, SRSF1, GANAB, HNRNPC, ANXA2, NAMPT, HMGB2, PPIA, HDGF, STIP1, PDAP1, PSMD2, EPRS1, FAM107B, TLN1, HMGB1, HSPA5, LARP1, HNRNPA3, HNRNPM, APOA1, ILF2, PSPC1, RACK1, SEPTIN9, CAPZB, EEF1A1, SF3B2, GBP1, POLDIP3, MSN, SNRNP70, PKM, PABPN1, SND1, ELAVL1, CLIC1, GOT2, HNRNPU, SF3B1, EIF3A, NUSAP1, U2AF1, EVL, NUCLEOLIN, UBA1, RAN, PHB1, SF3B3, RALY, PTPRC, HK1, PHB2, ALYREF, PTBP1, SYNCRIP, MAPRE1, PCNA, SLC3A2, NCBP1, SON, CNN2, LASP1, PDIA3, PABPC1, NCOA5, HSPH1, HSPA8, IQGAP1, SNW1, FLOT1, SRSF9, CCT8, XRCC6, RBMX, U2AF2, HCLS1, HNRNPH1, TRA2A, CANX, HNRNPF, ACIN1, SRSF7, DDX5, HNRNPA2B1, S100A6, ARHGDIA, RPN1, RHOA, LRRC59, EIF4A3, SF1, PABPC4, NHERF1, CDC37, CORO1A, EIF4H, EEF2, SRSF2, WARS1, PSME1, HSPE1, TAGLN2, SLC25A5, HSPA1A, GPI, ARHGDIB, VCP, RAB7A, YWHAE, SRRM1, SFPQ, PRDX2, SAMHD1, SHMT2, TPI1, PA2G4, ZC3H13, CCT2, MDH2, GDI2, PPIB, SRRM2, CCAR1, KPNB1, CCT6A, FUBP1, ANXA6, YWHAZ, TMPO, ANXA1, KIFC1, HSP90AB1, FABP5, EIF5A, WDR1, SF3A1, CHTOP, PDIA6, PGK1, GBP2, HNRNPD, SRSF4, ST13, EFTUD2, ILF3, SNRNP200, RNPS1

Column: pone.0144409.s010.xlsx-TotalRNA_RestvAct_DE_AS_Genes-Symbol
Caption: culture based on RNASeq data using Alt-Analyze (ASPIRE > 0.2 & p-value < 0.1, **S1 Table**)  List of differentially expressed or alternatively spliced genes upon activation of CD4 T cells.(XLSX)  Click here for additional data file
Genes (861): SCAP, STK10, GON4L, TTC13, TARS2, CRTC3, S100A4, C2orf42, SRSF4, TRDMT1, PKD2, TM6SF1, RUFY1, MLH1, VHL, RAB8B, NUCB2, PARK7, IL2RA, MROH1, COLQ, FAM111A, BRD10, RCSD1, USP19, YEATS2, PGAP1, UBXN7, SHOC2, INO80E, ETV7, DPH5, CPTP, CD96, KDM2A, CCDC180, PSMA6, RASA3, ECE1, TNRC6A, RAD51AP1, NDFIP2, TFG, RC3H2, CENPU, LSM2, CARMIL2, COG4, SURF4, SRPK2, IKZF1, SDCBP, C1RL, AUH, TRIM26, RNF19A, PREB, TMBIM6, ANKLE2, ELL2, VPS45, MED22, PHPT1, LITAF, SLAMF6, GLYCTK, KMT5B, TANK, EXOSC2, ABTB1, BCL2L11, CPM, UCHL5, MICAL2, AKR1A1, ADD3, USP37, SLU7, ZNF33B, AACS, SNAPC3, ING4, NEDD1, TAPBPL, PPWD1, LRRC8D, ATAD3B, CSGALNACT2, RAB11FIP1, POC1B-GALNT4, HNRNPD, CANX, E2F3, NREP, PTPN6, ACAP3, TRIM5, NCOR2, XRRA1, MTF2, EHBP1L1, PIP5K1B, ANKHD1-EIF4EBP3, RPS6KC1, PHYKPL, ZNF213, NDUFB8, POC1B, INPP4A, CEP55, SETDB2, COG3, POLE2, MAEA, VPS26B, NCAPD2, FLAD1, P4HA2, HERC3, MAX, GOPC, BLOC1S6, NGLY1, FANCG, LRP10, ECPAS, PARP15, LAPTM5, RBM6, FARSB, SEMA4F, AMPD3, ARAP2, TIGIT, GBA2, H2BC11, ZMIZ1, EPB41, GPR171, IAH1, RSU1, PLCB2, CALHM2, RAB27A, LZTS1, RCAN3, IFITM1, MELK, KLHL3, TRIB1, CMTM7, APH1A, IKBIP, TSC22D1, ZMIZ2, TAF1D, COQ4, ACSF3, CCDC88A, LUC7L, DPP4, NECAP2, MAP2K1, SH2B3, VPS13B, DCAF5, EMSY, SLC9D1, PTPN4, VDR, SP100, SPG7, MZT2A, SLC25A45, SIK3, ABHD14A, DIAPH1, TRIM66, CEP63, TMEM14C, PCNX1, IQCB1, ERI2, WARS1, ZNF212, SNX19, TTF1, XPNPEP1, CCDC74A, GORASP1, GIMAP2, WHRN, TPI1, FBXO3, TMEM9B, UBXN2B, ZFAND6, ZMYM2, DAD1, JAML, SARAF, PABPC4, POT1, SEC31A, SLC35D2, TGFBRAP1, C1orf159, VAMP8, PLEKHA1, DCUN1D3, DENND2D, BDH1, UROS, GPATCH2L, TMEM175, CEP44, TSPAN14, ATP8B4, CLEC2D, ECT2, TARBP2, PKP4, TMEM63A, TARS1, FBXO32, ESPL1, BUB1B, CHRNA5, EFR3A, OXCT1, CCND3, ST8SIA4, MECR, SLC67A2, RAD54B, PFKM, MCRS1, NEK6, MEGF6, RGCC, ERBIN, CC2D1B, EFCAB14, NBEAL2, CRYBG2, MMS22L, SIGIRR, CDC42SE1, TMEM123, NLRC5, SNX17, COL6A3, BLTP1, PILRB, SERINC5, CD8A, IMMT, LAT2, GLUD1, LZTS2, NAP1L4, SLC30A9, INSIG2, CCAR2, PCBP4, TFDP2, FYN, PDE6B, RNF170, MTERF4, ATXN7, RALGAPA1, ATP2B4, PSMA2, KIF15, PPIL3, TRIM52, N4BP2L2, AGAP2, ITGB3BP, LAYN, HERC6, HAX1, NMT2, CXCR6, PCNX2, GOLT1B, DHRS12, ANKRD10, FBH1, ADAT2, AHRR, SPATA13, SLC20A2, ZC3H12C, GPR180, RUNX2, PDPR, SANBR, BRF1, SMAD3, ARHGEF7, PGM3, MRPS28, SLC41A2, CDKL1, ATP8A1, C9orf78, RACGAP1, GOLGA8B, CMC2, TMEM42, ALAS1, NAP1L1, NDUFB2, CSNK1G3, CENPH, SVBP, SZT2, DNHD1, ITGB7, BATF3, DENND4B, FANCD2, ASPM, MAP4K4, SRI, DGLUCY, NUSAP1, RLF, HIVEP3, ADHFE1, F5, CDK10, CLIP1, TRIM56, EIF2AK4, CAPRIN2, MAD1L1, CSK, PRKAR1B, BCL11B, TCP11L2, CLDND1, YARS1, CORO1A, DTX2, DLGAP5, SLC50A1, ERAP1, PSME2, FOXP1, MYO1G, BIRC6, ORMDL1, VDAC2, MAN2B2, ZSCAN16, TNFSF8, CAVIN3, NIPA1, AGO2, TPCN2, CTNNAL1, MAK, AFG2B, ARL1, SPN, PLSCR1, NKTR, IL12RB2, ARHGDIB, C3orf18, HSD11B1, ZFYVE28, GNPAT, FRMD6, PTGER2, ECI2, NR2C1, ATP6V1E2, USP54, DESI2, THEMIS2, PTP4A2, SCLT1, PARP12, CLPTM1L, AFDN, CASKIN1, NCAPG, PCSK7, MTHFD1L, CLASP1, ZBTB40, TMEM234, FHOD1, TRAF3IP3, NOD2, P4HA1, BANP, USPL1, ZFP62, BTN3A1, KCNAB2, RBL2, TNIP3, WFS1, TMEM260, ALOX5AP, CXCR5, SART3, CASP2, RAB7A, CYREN, LTO1, MRPL37, FBXW5, DIAPH3, FRMD8, GAK, SLC2A3, RABL2A, SRP72, RIPK1, FURIN, STX6, CCDC142, CAPN3, RBPJ, ITK, CDCA7, SPAG1, ALDOA, SP140, SLC35E2B, DOCK9, SIDT1, ATP13A3, RGS3, TMEM273, SYNE2, LAMTOR1, NISCH, ABAT, ACSL6, MCTP2, BAG1, PRKCQ, DTL, SCMH1, NCAPH, RAD51B, CLK4, ZNF592, DARS1, SLC6A6, ADCY7, GGCT, STAM, CD72, DLEC1, ENTPD4, MLST8, MTHFSD, COQ10A, SEC13, TRIM14, NAGPA, CREB3L2, CTDSPL2, PXN, TMEM129, ZNF282, CERS5, ARHGAP25, ANKRD28, ZUP1, ENO2, FANCI, WDFY2, CAPN10, HLA-F, FDFT1, RUNX3, LRRFIP1, TTC14, ISG20, SLAMF1, VPS13A, PRRC2B, F11R, CFLAR, AGER, ITGAL, PTPN18, ACYP1, HMOX2, DNAJC25, IL11RA, ARHGAP15, CTDSP2, ARFGAP2, CUL7, LPCAT2, WBP1, PMF1, LEF1, SUPT3H, CD53, CERT1, GPR65, SDHAF2, CEP83, PDCD10, WRNIP1, CES4A, PHB2, MBOAT1, RFTN1, UBP1, ITFG2, CCDC7, PPFIBP2, METTL22, ZNF786, KIF23, SLC35B3, NASP, PDLIM7, SINHCAF, NDC1, HSPA1L, FAM107B, ANAPC7, S1PR1, CALU, PPFIA4, ENO1, BICDL1, VTI1B, ARMH3, NABP1, AHI1, PAM, GLIPR1, CTDSP1, FCHSD1, CCT4, DAXX, P4HTM, CCM2, CARF, NAB1, RAP1A, SLC9A5, MTSS1, PSMB5, YPEL5, TRERF1, MCOLN2, CHMP7, NCOA1, CYLD, MTR, RHEBL1, CDKN3, HHLA2, PSME3IP1, HAUS4, ITGAX, CAMK2D, SMAP2, VPS35L, FBLN5, HEMK1, INF2, ZDHHC20, GZMB, AGRN, SPACDR, HMCES, OXNAD1, FBXO43, RGS12, CYB561A3, SETMAR, PDK1, TFRC, BTN3A2, PPOX, LEPROTL1, DNA2, DHRS4L2, ATXN2L, KRT7, POGLUT1, ASNS, ANKRD37, PITPNM2, TUT7, RTKN2, PIK3AP1, EXOC2, ZBTB17, PIK3CB, ANKRD13D, GNG2, NAA16, NOP58, WASHC5, THOC3, LY96, SGPL1, CCDC66, ULK3, CCNI, SLTM, PIK3CG, LYRM1, TENT4A, PRC1, ZNF189, CYP2R1, MARK2, MLXIP, JMJD7, HMGCL, ATP8B2, AKAP13, TC2N, ZNF655, NEK9, TCF25, ICE1, SLC25A36, IRAK2, THADA, WDR27, PKM, SLC4A7, CAMK1, ACCS, KLHL42, RB1CC1, MRPS2, THUMPD2, MSL2, ODF2L, SP140L, HLA-C, RNF121, PCNP, ASB2, VEZT, PPP2R5C, HGSNAT, TNNT3, GPR19, ODF2, DDB2, RRM2, SFXN5, HMGA1, FDPS, UGGT1, LIMA1, PTEN, BATF, HACE1, CHFR, PCED1B, CD3D, PRDM2, BABAM2, KLHL24, RBM5, PYROXD2, FCSK, PYHIN1, PVRIG, VPS52, HDAC7, GDAP2, NUB1, BORA, GABPB2, IFT80, ATXN7L1, FANCA, PTPRC, METTL1, RRM2B, BARD1, EIF2A, PEX2, MTHFD2, ZSCAN32, EVL, TIA1, TUBA4A, SLC35G2, SNAP23, MASTL, CAMK2G, HMBS, TIAM2, RANBP10, CASP8, GPR35, PDE7A, ATP10A, CDK11B, MCUB, SEC23A, LTAP1, CNOT9, ITIH4, TMEM106C, RPS6KA5, IGSF9B, CLHC1, WIPI2, SLC25A29, ZBTB49, PLEKHG5, VPS13D, ZNF248, MIB2, VPS54, ZBTB43, C5orf34, AP1G2, JARID2, MPZL3, ZAP70, CD44, L3HYPDH, SLC37A4, ARPC2, DNAJC14, MTURN, CHEK1, ZBED11, AGA, CRBN, CENPK, ZKSCAN3, NSD2, PBRM1, MICOS10, KDM2B, CCDC163, MDC1, USP34, FYRD1, GSK3B, CHD1L, AKNA, CKLF-CMTM1, SLC66A3, HDLBP, PARP8, TRAM1, MYEF2, TMEM267, PPP1CA, RNF31, ATM, MDGA1, KRAS, MICAL1, PALLD, SFMBT1, STIM1, TMBIM4, SLC43A3, RNF122, ANKMY1, SLC38A9, CYBA, PRKACB, PSTPIP1, THEMIS, DNASE1, VAMP5, WIPF1, SIPA1L1, RBMXL1, HELQ, PARP14, KNTC1, GSKIP, PYM1, ERLIN2, ST3GAL3, UBA7, NCOA4, SMC4, HIF1A, NSMCE4A, ZNF862, RNASEH2B, TPM1, VGLL4, TMEM33, SAR1A, FES, HDGF, ACAD8, HDAC4, ARID5A, SYTL3, TMPO, QPRT, SLC35F3, ZNF395, TK2, ARFIP1, EZH2, SUN1, EDEM1, KLHDC1, SERPINB6, PDP1, ZKSCAN5, SGO1, DNAH1, PIGC, MAGI1, TNIP1, ARMC8, ARHGAP11B, ACACB, MTFR2, PWWP2A, TM9SF1, FAM13B, STK25, TDP1, CCDC18, PELO, NAA38, CREM, CLNS1A, CD82, IL18R1, MCM9, MAPKAPK3, ACTR8, FNBP1, RIPOR2, PARP9, GZMH, CDC42SE2, MIX23, RNF38, YPEL3, SACS, ITSN2, SNED1
